Paper: PMC5954157
Source: Rummagene, which extracts columns of genes from supplementary tables. Genes are given as human symbols even where the study used another organism, and not in the table's order.

Column: 41467_2018_4269_MOESM4_ESM.xlsx-Suppressors-Human_Homolog_DIOPT
Caption: model recapitulates key features of the human disorder, including GFAP aggregation and non-cell autonomous neurodegeneration2**1**  Supplementary Data 1
Genes (229): GFM2, UCK2, CAPN9, TJP2, MLX, TRPC5, CCDC47, LPP, NOS3, FRMD1, VSX2, KCNK18, NMNAT1, COL15A1, ERBB4, LHX1, RHPN2, ASIC2, ISLR2, RAPGEF2, SCNN1B, DYM, TLR3, UGT2B11, CDHR1, NFKBIA, ALG14, SV2B, PRDM10, SLC18A3, SEMA6B, CHD7, RHOG, CADM2, INTS3, PDHB, ADGRF5, ALS2, DCAF8, EDC3, UBXN7, GNS, GRIN2D, SNRPB, MAPK1, SLC7A4, EED, ARID4A, AHCYL1, MADD, MIB1, PAX1, CTRL, FOXK2, CMAS, ABCF3, RILPL1, HINT3, SNRNP40, NPY5R, WBP2, SLC2A3, SHANK1, PAX6, TSHZ3, FKBP4, GUCY1B1, MSANTD2, HS3ST3B1, NADK2, EN2, SIK3, ATOH1, RAB10, KCTD5, RNF41, MECOM, ASIC3, XAF1, MAPDA, B3GALT6, ARHGAP35, TCF12, ALG8, SYT14, HSPA1A, CDAN1, CCNH, AADAT, CCKAR, ZFAND2B, GNG13, OSR1, EMX2, GUF1, PPP4R3A, SEL1L, SV2A, ANP32B, TRHR, LIMS1, URM1, CNGB1, RNF4, OPCML, BAIAP3, ADGRA2, ALPP, CHDH, POU6F1, TIAM1, PATJ, SLC6A18, GALNT13, BRF1, MAP3K7, DLX6, GCM2, DCTD, LIX1L, MICALL1, SLC45A1, PRKCI, GABBR1, KCNB1, GALT, ZDHHC16, BHLHE41, ASIC1, AASDHPPT, SETD2, CACNA1I, HDC, DRD3, SRP9, SRM, RNF38, CTSG, SCD, MTPAP, MYH7, PLG, CSPG4, ZNF704, PRKD3, ABAT, BICD2, HTRA2, MGAT4B, RAB2A, GPR18, PDHA2, PRKG1, TRAPPC11, CHIT1, FGFRL1, PHC3, ELP1, SLC4A2, CELSR2, USF1, AQR, HSPA1B, HEY2, MAD2L1, NLK, PRSS55, CACNA2D4, SLC32A1, KY, RSU1, PRPF38B, SETDB1, TADA2B, MEF2C, CTNNAL1, PPP2R5E, BPTF, NOCT, ELMO1, FKBP1B, MLLT1, PAX5, PRSS33, TOPORS, ABCD4, CEP104, PSAT1, P4HA1, FBXW11, NEURL1B, SLC52A3, TBCK, PHGDH, MBTD1, KIF14, GPR155, RNF40, PDK3, CTSB, SUFU, SYK, ZNF280C, SLC17A4, IKZF5, SPON2, PPP1R8, AQP8, SNRK, RNASEL, GPX4, APC2, ZNF142, FBXL4, WNT3, SNAI2, CTRB2, MYCBP2, ARRB2, GSTZ1, KCNJ15, SCAI, SSU72, FECH, KCNC2, NUDCD3, FDPS, PRSS36, UBE3C

Column: 41467_2018_4269_MOESM4_ESM.xlsx-Enhancers-Human_Homolog_DIOPT
Caption: model recapitulates key features of the human disorder, including GFAP aggregation and non-cell autonomous neurodegeneration2**1**  Supplementary Data 1
Genes (191): TAF2, ABHD3, GCSH, RBM25, TFIP11, ZNF503, REPIN1, TIMELESS, TOP1, MAP1A, PSMC3, CPSF3, ADGRB2, CSTF3, TSFM, SEC16A, CDA, CPSF1, COA6, LRRC30, TMEM138, MAG, CACNA2D3, ICA1L, EVX2, TWIST1, FBL, LOC102724197, HNRNPA1, ZBTB14, MTHFD2, RPS15, PDCD10, PHB2, BMPR2, NRCAM, NIFK, TTC7B, RYK, NDUFAF6, TLK2, SPTAN1, VPS36, AP2M1, CCT5, ACO1, WBP11, NDUFB3, HNRNPUL1, TMPRSS6, SIKE1, LIPM, PHACTR1, CHCHD3, EFR3B, SV2B, NOSTRIN, EPB41L1, EPHB1, PDE1A, UBA52, LGALS8, PAX6, USP14, PITPNM2, TRAPPC4, CDKAL1, EEF1E1, NAA10, GTF2A1, SUPT16H, DNM1, RNASEK, NCSTN, GLYCTK, ASPM, KCNK1, SMAD3, TCF20, DNER, DDX49, PPP3CB, DYNC2H1, PCK2, ANAPC2, GSK3A, HAGH, ISCU, PPP4R2, FIBCD1, GUCY1A2, OPA1, PEBP1, NIP7, EGR2, USP22, AP3M2, TAF8, GPC5, LSM14A, SYAP1, BRAF, BSX, SERPINI2, LIPJ, DNAJC8, HOXB5, ARPC2, PPP2R1A, RBMX2, COPE, TRIO, COMP, CSNK1A1, ARAP2, ESRRB, LHCGR, POLR2L, YME1L1, VAC14, EPS8L2, AKR1B10, CA7, ATF3, NDUFB7, GDI1, DSCAML1, KATNAL1, GLIS2, RBM28, SNX6, RAC3, UBLCP1, KAT7, SCAMP3, SMC2, LAMTOR5, BCAS2, COASY, XRN2, STXBP1, SDHAF2, NMRK1, MCM6, UTP14A, DDX10, HMGCS1, CYLC1, TOMM22, FARSA, DDC, SPON1, MED29, XRCC5, RNF113A, CHRNA7, SNRPD2, NCAPD2, RFT1, SLC2A8, CELF2, AMN, CRB1, APBA1, GPR119, PRKAA2, PIKFYVE, BECN1, ABCG1, SLC5A6, DNAI7, ZFPM1, SGCD, INSM1, ANK2, SCD5, MAPK14, LHFPL2, DHX33, OSGEP, LARS1, EGR1, BOP1, IGBP1, FEM1B, GTF2F2, NOP2, DGCR8, CADM4, MFSD11, GRID2
